Paper: PMC4927901
Source: Rummagene, which extracts columns of genes from supplementary tables. Genes are given as human symbols even where the study used another organism, and not in the table's order.

Column: jpd-6-jpd150738.nxml--Gene
Caption: significant role for mRNA translation in the pathogenesis of PD linked to several genes (**Table**)  Summary of PD genes linked to neuronal toxicity through mRNA translationPARK8PARK18PARK6PARK2PARK17PARK16PARK7
Genes (5): LRRK2, VPS35, PARK7, RAB29, PINK1

Column: jpd-6-jpd150738.nxml--PD_locus
Genes (6): PARK7, PINK1, EIF4G1, LRRK2, VPS35, PRKN
